Paper: PMC3899204
Gene lists read by software from the paper's tables and supplementary files (Rummagene). Names were converted to human gene symbols, whatever the organism studied; row order is not kept.

Column: pone.0086142.s008.xlsx-Sheet1-Gene_Symbol
Caption: S2. The top 100 identified disease genes by the graphlet interaction are listed in **Table S3**  Top 100 candidate genes ranked by graphlet interaction scores. (XLSX)  Click here for additional data file
Genes (99): ABL1, ACTA2, ACTC1, ACTG1, ACTN2, AKT1, APC, APP, AR, BRCA1, CAPN3, CASP8, CBL, CD19, CD3D, CD40, CD44, CDH1, CHRNB2, CLDN16, CNGB1, CTNNB1, DAG1, DAXX, DLG3, DVL2, EDA, EDAR, EGFR, EIF2B1, FGA, FLNA, FLT1, FYN, GDNF, GNAI3, GRIK2, GRIN1, GUCY2D, HDAC3, HSPA9, IL2RG, INS, ITGB3, JAK2, JUP, KCNQ1, KRAS, LDLR, LMNA, LRAT, MLH1, MPL, MYH6, MYH7, MYL2, MYO7A, NOTCH1, NPM1, NRAS, PAK3, PDGFRA, PEX10, PEX13, PEX14, PEX19, PEX26, PEX3, PEX5, PIK3CA, PKNOX1, PKP2, PLAT, PLCE1, PLG, PPP1CA, PROC, PROS1, PRPH2, PTPN11, RAD51, RAF1, RET, RHOA, RPE65, RXRA, SCN5A, SGCB, SGCD, SMAD2, SMC3, SUMO1, SUV39H1, TAL1, TP53, TRIM24, TTN, VHL, WHRN
